Paper: PMC10599540
Gene lists read by software from the paper's tables and supplementary files (Rummagene). Names were converted to human gene symbols, whatever the organism studied; row order is not kept.

Column: pone.0292879.s005.xlsx-S8_Table-S8_Table_-_Summary_of_tier_1_cancer-related_variants_identified_in_breast_cancer_samples
Caption: cancer types, ctDNA fractions, and sampling time points, are provided in S1 Table in **S1 File**  (XLSX)  Click here for additional data file
Genes (44): SRSF2, CLTC, ACVR1B, PTEN, NCOR2, GNA11, BRCA2, TP53, CUX1, MN1, FAT4, ESR1, MTOR, GNAQ, KMT2A, SMARCD1, NOTCH1, GPC3, MYH11, TRRAP, AFF3, ERBB3, HIP1, RUNX1, ERBB2, ETV6, PIK3CA, FH, ZFHX3, GRIN2A, PLCG1, CREB3L2, CBLB, TET1, ARID2, FOXO3, ATR, KRAS, H3C2, PIK3R1, MED12, PTPRC, FAT1, KDM5A

Column: pone.0292879.s005.xlsx-S9_Table-S9_Table_-_Summary_of_tier_1_cancer-related_variants_identified_in_gastrointestinal_cancer_samples
Caption: cancer types, ctDNA fractions, and sampling time points, are provided in S1 Table in **S1 File**  (XLSX)  Click here for additional data file
Genes (118): SS18L1, ARHGEF12, ESR1, MAP2K1, ZNF331, CD79A, MET, ALK, CNOT3, TLX3, HOXC13, FOXO1, HNF1A, BCL11B, MLLT3, TOP1, RECQL4, SDHB, ZNF521, RARA, BCL10, PIK3CA, CBFA2T3, BRD3, ZFHX3, FES, CSF3R, SH2B3, MYH9, APC, NOTCH2, AXIN1, BRCA1, SDHAF2, PTPRK, MSH6, RSPO2, HSP90AB1, RPL22, QKI, FAT1, BAX, ASXL1, PTPN13, CBLB, TRIP11, CAMTA1, CASP8, TP53, KTN1, CREBBP, KMT2A, HOXD11, ACVR1B, RET, BCL9L, IKBKB, SFPQ, AR, CBLC, SETD2, ABL1, GRIN2A, PRDM16, TAL1, KMT2C, HLA-A, ERBB3, SMAD3, CBL, NCOA2, ARID1A, RUNX1T1, CRTC1, GNAS, NCOA1, CCND1, ATM, CD274, NTRK3, UBR5, FLCN, PPM1D, HIF1A, EXT1, MN1, ERBB4, NCOR2, NDRG1, FAT4, SMO, CIC, ACSL3, PML, KMT2D, FLT3, ARID1B, FOXO4, PLCG1, PTCH1, TRRAP, BRAF, KRAS, PTPRT, IKZF1, MYCN, FOXP1, LZTR1, COL1A1, ATP1A1, RB1, PRCC, CEBPA, ETV5, RNF43, CDH11, ACVR2A, IDH2

Column: pone.0292879.s005.xlsx-S9_Table-Unnamed_21
Caption: cancer types, ctDNA fractions, and sampling time points, are provided in S1 Table in **S1 File**  (XLSX)  Click here for additional data file
Genes (29): MAML2, SSX1, RUNX1, MAST2, RET, TLX3, MECOM, WWTR1, IGH, ERG, ALK, RSPO3, KMT2A, USP6, PDGFRB, BCL6, PAX5, ROS1, NTRK1, ETV1, NUTM1, NUP98, BCL11B, EIF3E, ETV6, MYB, PAX3, CIITA, TFE3

Column: pone.0292879.s005.xlsx-S10_Table-S10_Table_-_Summary_of_tier_1_cancer-related_variants_identified_in_a_melanoma_cancer_sample
Caption: cancer types, ctDNA fractions, and sampling time points, are provided in S1 Table in **S1 File**  (XLSX)  Click here for additional data file
Genes (6): SF3B1, HOXD11, RSPO2, PSIP1, BRCA2, MAF
